Paper: PMC11909261
Source: Rummagene, which extracts columns of genes from supplementary tables. Genes are given as human symbols even where the study used another organism, and not in the table's order.

Column: 42003_2025_7875_MOESM3_ESM.xlsx-Supp_Data_1-Unnamed_10
Genes (18): ADAMTSL4, BCL11B, DAAM2, DLX5, FGF12, GATA3, GDF5, KLF4, MSX1, PTHLH, RDH14, RSPO2, RUNX2, SOST, SOX9, SP7, TGFB2, ZIC2

Column: 42003_2025_7875_MOESM4_ESM.xlsx-Fig4c-BMP
Genes (22): ACVR1, ACVR2A, ACVR2B, BAMBI, BMP2, BMP4, BMP5, BMP7, BMPER, BMPR1A, BMPR1B, BMPR2, FBN1, FBN2, GDF5, GDF6, NOG, SMAD1, TGFB2, TGFBR1, TGFBR2, THSD4

Column: 42003_2025_7875_MOESM4_ESM.xlsx-Fig4c-FGF
Genes (7): FGF10, FGF12, FGF18, FGF9, FGFR1, FGFR2, FGFR3

Column: 42003_2025_7875_MOESM4_ESM.xlsx-Fig4c-Wnt
Genes (27): CCND1, CDH13, CDH19, CTNNB1, DAAM1, DAAM2, DVL1, DVL2, DVL3, FZD4, FZD7, LGR5, LRP5, LRP6, PPP3CA, PRICKLE2, ROR1, ROR2, RSPO2, RSPO3, SFRP2, SOST, WNT16, WNT3A, WNT5A, WNT8A, WNT9A

Column: 42003_2025_7875_MOESM4_ESM.xlsx-Fig4c-Retinoic_acid
Genes (5): ALDH1A1, CYP26A1, CYP26B1, RDH10, RDH14
